Paper: PMC9881441
Source: Rummagene, which extracts columns of genes from supplementary tables. Genes are given as human symbols even where the study used another organism, and not in the table's order.

Column: BMRI2023-4504474.nxml--Unnamed_0
Caption: findings partially suggested that PLEKHA4 expression had a significant correlation with immune cell infiltration (**Table 2**)  Correlation analysis between PLEKHA4 and biomarkers of immune cells in glioma detected by GEPIA databaseCD4+ T cellCD8+ T cellCD8BB cellCD79ANeutrophilITGAMCCR7Dendritic cellsHLA-DQB1HLA-DRAHLA-DPA1CD1CNRP1ITGAXNK cellsKIR2DL3KIR2DL4KIR3DL1KIR3DL2KIR3DL3KIR2DS4M1 macrophageIRF5PTGS2M2 macrophageVSIG4MS4A4AMast cellsTPSAB1CPA3HDCTh1STAT4TNF-aTh2STAT6STAT5AIL13Th17IL17ATfh
Genes (29): CCR7 CD1C CD79A CD8B CPA3 HDC HLA-DPA1 HLA-DQB1 HLA-DRA IL13 IL17A IRF5 ITGAM ITGAX KIR2DL3 KIR2DL4 KIR2DS4 KIR3DL1 KIR3DL2 KIR3DL3 MS4A4A NRP1 PTGS2 STAT4 STAT5A STAT6 TNF TPSAB1 VSIG4
